Paper: PMC5017670
Source: Rummagene, which extracts columns of genes from supplementary tables. Genes are given as human symbols even where the study used another organism, and not in the table's order.

Column: pone.0161567.s003.xls-S3_Table-S3_Table_Map_mode_analysis_at_single_gene_level_of_pool_A_PD_patient_SN_whole_tissue_vs_pool_B_control_SN_whole_tissue
Caption: defensin, alpha 3 neutrophil-specific protein (chr8), has the highest expression value (Table 3 and **S3 Table**)  Map mode analysis at single gene level of pool A (PD patient SN whole tissue) vs. pool B (control SN whole tissue).The 11,775 resulting loci are sorted in descending order of expression ratio (A/B). Gene Name: official gene symbol as indicated in Gene database; Chr: chromosome; Location: segment cytoband; Segment Start/End: chromosomal coordinates for each segment; Expression A/B: gene expression ratio as mean value of all data available for a locus in pool A or pool B; q: p-value corrected for FDR (False Discovery Rate) of the segment; N/A: location not available in the Gene database (http://www.ncbi.nlm.nih.gov/gene) when the analysis was performed.(XLS)  Click here for additional data file
Genes (826): H2BC18, LHPP, PVALB, SV2C, NEK7, REEP1, MAGEA2B, HEYL, MOB3B, CEBPD, JDP2, RASEF, RNASE9, PRR11, SPINK6, KIF5B, MT1HL1, MCM8, SELE, CRYAB, ELAVL3, DOK6, TMEM268, TTYH2, NFAT5, CTXN3, LMAN1, FAM107A, ABCA2, PRTN3, C3, ABHD17A, ZNF69, CLIP2, VASH2, FOLR3, KMT2C, SLC35F1, ESRP2, VSIG4, SHC4, ZNF605, FADS6, NRXN3, CTSS, CALD1, SLC44A1, CCDC74B, TMEM236, RPS7, MAP4K5, ESR2, SORCS3, RNF146, KCNC2, CPO, CPOX, FAS, PNRC1, FRMD8, DHCR24, POP4, KLF15, DNPEP, BLTP3A, CHRNA7, ROBO2, DDC, CCDC73, RSPO2, TPH1, C12orf76, CIMAP1C, BCR, ZNF804A, PPARA, ACTB, NEU4, TCHHL1, ZNF37A, RGS4, TMEM35A, AIDA, FOXB2, TTC39A, PHF10, RBM17, PALM3, CNTN2, PAPOLA, PRR20B, OR8I2, MAFK, CAPN5, PDK4, TEX22, ADRB2, NMNAT2, NPTX2, SCN3B, TMEM255A, SORT1, GRIK4, ACSM1, MSL2, CENPM, IL6, APC2, MAGT1, ATP12A, KLHL10, GSTT2B, C3orf52, CFAP141, POLR1A, TNMD, TIGIT, KLHL14, CKM, SLAIN1, AADACL3, RPS10, ADAT2, ARGFX, TUB, EFHD1, STIP1, WNT3A, SLC39A11, SOD3, SP4, HOXA1, NMUR2, LRRD1, USP31, MTUS1, USP43, SPINK9, LIPN, KCNMB4, MIPEP, CLK1, GPRC5B, HIP1, GABRG1, ATXN1L, RAB11FIP4, ZNF431, MRAS, CABLES1, ITGB8, GTPBP4, CAPN14, RAPGEF5, ZFP62, SMG1, MRPL15, APLP1, AEBP1, TMPRSS9, DDX6, ADAMTS2, FOLR1, OR8D1, ZNF652, RELN, GNA13, CP, HSPH1, SKI, FOXN2, CLEC2B, SLC10A3, PRIMA1, OPHN1, FOXA1, ZNF322, ZNF195, GBP3, SLC16A12, ALDH1A1, AXDND1, ZSWIM2, DUXA, ANTXRL, PCDH8, CAPN3, TXNIP, CLEC18B, MYRIP, SLC6A5, CCNL2, HCAR2, SDC1, C8A, CPM, ANKRD36, EGLN1, OR56B4, LYPD2, TUBD1, RERG, HDAC7, ABCA5, CLMN, FOS, TMEM50A, ABCC12, LRRC1, ZC3H11A, XAGE5, SOCS6, SLC38A2, POLQ, HMGN3, C1QA, APOD, CXorf58, SAMD4A, CIZ1, ZNF84, NCMAP, MTSS2, TBC1D23, AFTPH, ANKRD29, CLDN11, ACAP1, TMC1, LUC7L3, TMEM178B, CXCR4, RET, RPS24, CHRNB3, MARCHF4, GABRA6, GLTP, DNAJB4, KMT2E, KRTAP21-2, FKBP5, HIP1R, TMT1A, SPINK8, DEFA1, NCOA6, CBR1, RPL34, SLC6A3, CDH10, SLC10A4, FABP7, CCDC62, ARHGEF37, NUDT11, ZNF14, LIFR, TTLL6, UNC5B, DNAJC28, NKPD1, HDAC11, BLVRA, IQCF6, ST6GALNAC3, OR1N1, DPYSL2, DEFB108B, PCYOX1L, LMF1, COPS9, KIF7, NOS2, TPT1, IFIT1B, GNAI1, OR2AT4, MAGEE2, KRTAP4-1, USP49, NSUN6, ANLN, IFITM3, SOCS7, TMEM235, RGS8, PILRB, PTPRO, FAM107B, CTCFL, GLS2, LGALS2, LOC100129098, DNAJB2, KCNJ6, SLC16A10, C2orf80, TRABD2A, LAMP1, ZBTB18, MEGF10, KCNJ2, KLHL13, OR51A7, MAN2A1, OLFML3, SNTB2, FAM171A1, SGK3, CASC3, OR10W1, SERF2, IGF1R, MEAK7, CIMIP5, DCAF8L2, CHORDC1, ZC3H11D, PPP1R15B, RTN4IP1, MAP7D2, PPIP5K2, PIM3, TENT5C, TTR, OR10G4, GML, LRP2, DGKK, TDRD1, CHI3L1, SLC14A1, RPS3A, NASP, IL31RA, RPL13, HSP90AA1, NKX2-3, ARSG, SLCO4A1, NLRC4, ZNF334, CSNK1A1L, CA14, ARMC3, CPA6, GABRB1, IQGAP2, PTPRJ, ADIPOR2, ERMN, PCDH20, MAGEA6, ASB18, TH, DEFB104B, KRTAP19-5, OR51G1, DNAJC1, MYRF, GABBR2, CIMIP2B, TOB2, SRD5A1, RALGDS, DCAF6, PEAK1, KANSL1L, HS6ST1, YY1, SOST, GFOD1, MINAR2, TAC1, DDIT4, WNT10A, GKAP1, SNRNP70, MIPOL1, OR2T1, FBXO45, SV2B, IZUMO2, POU2AF3, CCER1, PIWIL3, ACBD5, PTGS2, NPIPA1, EPHX1, SNX18, PNISR, UBL4B, PTMA, DLK1, FAM221A, GRHL3, ZNF786, ZFHX3, COX7B2, CD74, ASL, HSD17B13, LRP4, TRIB1, DRC5, METTL16, CPAMD8, SOX10, RALGPS1, SPMIP10, TSPAN11, TAF1L, UBE2T, APBA1, ZCCHC24, FGF13, TSPYL5, REG4, PLEKHG7, MID1IP1, SLC22A3, JADE2, AZGP1, CES5A, GEM, MRPS11, KIF1C, ZNF425, KIAA0586, SLC35D3, MXI1, SGK1, IL18, IP6K3, PAQR8, PXK, NPIPB3, HMGCS2, CTSG, LHFPL3, TPPP, PTAR1, CD5L, TIMD4, JAKMIP3, HBG2, FAAH2, OC90, KLRF1, SAA4, GINS3, USP19, SALL1, CDK2AP1, SLC2A13, DAPL1, TSBP1, HVCN1, LCE2A, CFAP52, VWA5A, FAM180A, MAK16, PDIA4, FRYL, TAPT1, EBF3, GBE1, RAD54B, KIF20B, THBS1, CRTAM, IGSF11, KNTC1, CASD1, OR13A1, GPBP1, EPDR1, AP2A2, MYPN, USP54, LPIN3, ABRAXAS1, SLC22A2, KRT34, CADPS2, PIP4K2A, DNAJB1, RPS21, RPL32, TROAP, CFAP54, OVCH2, WHRN, MS4A5, TSC22D4, TMEM140, CCDC136, POLR2J, AMY2B, XRCC2, ITSN2, PLPP2, NXPE2, ANKRD52, PTP4A2, LBH, CSRP1, ALB, NKX2-2, PHLPP1, ASCL4, TCF7L2, CDY2A, TEP1, PYROXD1, PSPH, KCNJ10, ZNF223, ZBTB44, RNF130, ASH2L, P2RX7, SASH1, KDF1, COL27A1, RTP1, SYDE2, GFRA1, DOCK5, OR10A5, IQGAP1, CBLN2, ACKR1, GMNC, ECHDC1, ERBIN, SPATA31H1, CCDC152, CAPN2, LENG8, MKNK2, ZDHHC11, C7orf57, TIMMDC1, MTHFSD, ACSL1, HILPDA, LATS2, AQP3, HP1BP3, ANK1, PPIL6, COBL, SNX9, FUNDC2, C21orf91, RPL29, AGTR1, ERBB3, MYOT, OR4A5, CDK2AP2, NCAM1, BTN2A1, BPY2B, HIPK2, PDIA3, PREX1, PAN2, CBLN1, CNDP1, SHTN1, CLC, FNIP2, EN1, SRGAP2C, MT1X, SGMS1, SLC7A7, RRAGB, GPATCH3, CRB1, CD69, AIF1L, AHR, OSBPL3, MTHFD1, ZDHHC20, ME3, SSMEM1, ARHGAP21, QDPR, ARRDC2, DRG1, GCNT2, ACTN4, CDK13, RAP1GAP2, FAM222A, RXFP2, MLKL, HBM, TBL1Y, LSS, TAS2R46, CERCAM, OR6Y1, RIMS1, CFAP107, FKBP4, ZNF426, JUP, NLRC3, PLCXD2, SYNRG, BTG1, FAM47A, CCL20, NDRG1, CMKLR2, UBE2D1, FOXO4, DENND6A, HMGCLL1, SORCS2, BLZF1, SVOP, CHN2, IL36B, PTGDS, SEPTIN8, ZBTB16, HNRNPA1L2, OR2D3, KCNE4, PTGES3, SDHD, TMEFF1, C1orf162, ACTR3C, LRRC8D, SETX, QSER1, APOB, YBX1, JMJD6, LRRC36, GAB1, KLHL21, UGT8, TUBB4A, UHRF2, SMNDC1, HS3ST1, SLC24A2, NFIC, HSPB1, RNF128, COL16A1, FSHR, HERPUD1, GPNMB, DMC1, STAT2, UACA, ABCC4, LEKR1, OR52I2, GLUL, ELAVL2, NHLRC1, RPL28, ANAPC16, FRMPD4, FNTB, PPIF, GSPT2, SLC22A31, SPACDR, PABPC1, KLHL2, SPP1, ELK4, EVA1A, PLEKHA4, VSX2, ULBP3, KIZ, NHLH2, ZC3H12D, FGF1, INSR, NDNF, YWHAE, MPO, FBXW12, RUMY4, LYZ, MT1H, TPST1, TBC1D30, NEUROD1, STARD6, ZBED11, ZNF420, UTP11, TM4SF20, TMEM273, PLEKHM3, ROBO1, ANGPTL5, GPR61, SNTG1, MYO18A, GBP1, DAZAP1, PANX3, ABCA8, HLA-DPB1, PSAT1, FMNL2, DDX17, TMEM165, MLLT1, NUPR1, LUC7L, SLC5A11, SLC1A4, CD247, HTR1D, CA2, ZNF227, EXOSC7, HSD17B7, BAG3, CSNK2A1, NLRP8, PTGS1, HEPACAM, BRI3, TCF23, CDK18, TRIM4, ATP11A, PTPRQ, EDIL3, PLCL1, TRPS1, OR51A2, MRPS6, LCOR, SLC35D4, LRRC38, QNG1, FIGN, MED27, ANKRD31, OR8H3, CFAP47, LRRC39, PGM2L1, CDC14B, BFSP1, ZSCAN1, GAS7, AANAT, WAC, C1QB, ATOSA, OR7G1, LIN28A, BOK, ZNF488, TEX10, TF, POU2AF2, SIRPD, TCHP, ARSH, PCDH15, SLC25A27, ALPP, PLAAT1, ATG4C, NPNT, SPATA13, RTCA, MMP1, CCSAP, C20orf202, C1orf226, ALLC, RMND5A, GSTT2, CPNE2, UBXN2A, RBM6, CD24, WSB1, CDKN1C, PEX5L, ZNF862, DBH, RAPGEF3, NSMCE2, GJA1, ZNF365, VEGFA, KLHL1, PPP4R2, EPC2, UBL7, WNT9B, DEFA3, MGST1, PSG8, XAGE3, TSHB, SLC18A2, GPM6B, EMILIN2, RPL39, ZNF302

Column: pone.0161567.s005.xls-S5_Table-S5_Table_Map_mode_analysis_at_single_gene_level_of_pool_C_DA_neurons_of_PD_patient_vs_pool_D_control_DA_neurons
Caption: non-coding LINC00520 mapping on chromosome 14 has the highest expression value (Table 4 and **S5 Table**)  Map mode analysis at single gene level of pool C (PD patient DA neuron) vs. pool D (control DA neuron).The 7,342 resulting loci are sorted in descending order of expression ratio (C/D). Gene Name: official gene symbol as indicated in Gene database; Chr: chromosome; Location: segment cytoband; Segment Start/End: chromosomal coordinates for each segment; Expression C/D: gene expression ratio as mean value of all data available for a locus in pool C or pool D; Q: p-value corrected for FDR (False Discovery Rate) of the segment; N/A: location not available in the Gene database (http://www.ncbi.nlm.nih.gov/gene) when the analysis was performed.(XLS)  Click here for additional data file
Genes (502): DVL1, TMEFF1, TMEM14C, DEMA1, ZBTB2, RGS4, PGK1, NCOA4, TRMT10C, WDR37, SOCS4, PTBP2, MORN5, UNC13C, PIK3R6, MYRFL, MTIF2, DYNC1I1, COG6, CELF4, NDRG3, RAB3C, UHMK1, DYNC1H1, TOMM20, BSN, IDH2, SLC25A14, ZGPAT, PPP1R14A, INPPL1, ARPP19, ITK, NXPH1, KLHL13, PCDH10, NIBAN2, NIPAL1, LRRC3B, HTR3C, COX6B1, ABCG2, GCM2, C18orf32, HADHB, G3BP2, NR2E1, CCDC38, NRSN1, BTLA, NLRP4, PINK1, LRRC34, PPP1R15B, DDIT4, MRPL3, PCMT1, ABO, VDAC3, SLC26A4, FMR1NB, ATP5MJ, ITGB2, TRAPPC6B, FOXR2, RHOU, RETSAT, GRHL2, DEFB108B, GAB2, SETD7, CCDC184, LAMP5, ACTR3, ZC3H7B, ENTREP1, SLC7A14, ARHGAP42, USP26, RPS21, SSX1, CARD18, IER3, KLHL42, PCK1, TXNL4A, FAM187B, SLC35D4, EPS8, CDC16, KCMF1, SERPINB11, MYCBPAP, NOBOX, PEG10, ODC1, THSD7B, FBXO5, FAM236A, RLIM, SLC39A12, GLDN, DYNLL2, IP6K3, GABRR3, DNAJB1, BCLAF3, TEX101, SCG3, PLGLB1, PPP3CB, CFAP20DC, ELOVL7, RASEF, PGM1, LRRC55, PLAT, WDR87, ZDHHC11, CCDC110, XAGE3, DEUP1, ST6GALNAC6, SLC13A5, B3GAT1, IRGM, CHURC1, EVA1A, SDC1, LIMS3, SAMD3, SOHLH1, LRRC47, VBP1, WDR7, ZNF541, RXFP2, MAPK9, LIX1L, MT1M, KLHL6, HLTF, RAP1GDS1, GLB1L3, CCDC27, AGBL1, EXOC1, ATP6V1B2, CDCA8, DLGAP3, USO1, XAGE1B, BUD13, IRAK1, RABL2A, SLITRK5, SYBU, FAM241B, ARRDC1, AMPH, TP53TG3, ZCCHC17, NLRP7, CHL1, VPS36, COX6C, MFSD6, UQCRFS1, TRIM51, ZBED8L, POLR1A, TSPAN16, MUC6, C8orf74, ATP1A1, ANLN, PGF, CXCR4, SLC18A2, GBE1, TRIM54, KIFBP, ANO3, GAPT, SCOC, PAFAH1B1, TOP2B, ZNF114, RGMA, TPST2, P2RY8, DUSP19, AQP12A, SUSD2, USP12, CD276, ATP5F1A, MUC4, CNBD1, JAM3, NDUFS6, DYNLL1, PCP4L1, AK5, SEC13, HNRNPAB, PSMD2, FGF10, ZDHHC8, CFAP36, MCC, KLHL1, TCEAL3, PIN4, C1orf198, EMC7, ATP5MG, NANOG, DMAC1, TNS3, SVOP, IRX2, KRTAP1-5, ITM2A, HBB, FAM91A1, AGT, TMTC2, SMAP1, TUBB3, ATP6V0D1, ATP5F1C, EID2, SLAIN1, CHCHD2, MGAT4C, PACC1, SNX30, CACNB3, GAS2L3, PPA1, IMMT, ZAN, ZNF763, TIGD3, NIT2, TUBB2B, SEL1L2, OR7C1, TAAR9, IGSF9, PITPNA, GPR26, SCRN1, PARK7, MAGED1, SEMA6D, PRR20B, OPALIN, PLCXD2, DDIAS, ERICH4, MICOS10, SLC28A2, FAM110C, SWI5, LRRC8B, MAPK4, CREG2, PSMB1, GSTO1, ACSBG1, ADAMTSL5, NLRP11, ENPP5, PPP2R2B, DLD, REEP1, APBA1, GALNTL5, PJA2, MCAT, BZW1, PSMB4, ADIPOR2, ATP5PF, MTMR8, MTMR4, OR51B6, RFTN2, SPSB4, CARD11, FAM241A, TRIM73, ENY2, ARHGAP31, PRRG1, LASP1, TAF13, PSMC6, CH25H, GNG10, KLHL31, CABIN1, PHRF1, PPT1, NELFB, WDR13, ATP6V1D, ATP5F1B, SLC3A1, SRXN1, PLCD3, AEBP2, SERPINI1, HYCC1, CAB39L, KCNK16, CYP4X1, ZMYND15, RTL9, PRB1, NDUFB2, CTCF, TMTC4, SLC35D3, CGNL1, ZNF100, GPR101, OCIAD2, SMIM13, LECT2, MUC5AC, CLDN11, TBCB, LAMTOR5, TAS1R2, VAV3, ALCAM, GBP6, ARNT2, CDK14, GBP4, AKTIP, MRPS23, TRIM41, GJA10, KARS1, ANKRD33, MS4A15, ANKMY2, ATP1A2, TIMM10, C19orf18, KRTAP4-3, RTL6, SUSD1, PCSK1, FBLN7, CD1B, PCDH18, RBFA, TEFM, SSX4, MYOM1, TAF8, DPPA5, POMP, MTX2, PAIP2, DLK1, ALDH1A1, STX7, MFSD1, SLC25A46, LAPTM4B, SELE, PEBP1, MSRA, EYS, RSPH10B2, LDHB, POLR2J2, FGF5, LRFN3, ZNG1E, GJB6, SLC25A43, SLITRK2, SHISA7, TMEM144, REEP3, OR4F16, MAFF, TLCD2, MAP2K1, TMEM100, PRDX5, SSTR1, PSTK, DNM1, JKAMP, CARS1, CPSF7, LRP1B, MGLL, TIGD2, FER1L5, TCEAL4, GYG1, QRFPR, DHDDS, RANBP3L, CPNE5, PRDM7, TMEM42, BEX1, GRID1, CIB1, KLHL2, RHOBTB1, PFKM, DDX1, BEX5, FUNDC1, NUPR1, LMO3, ZNF160, SUMO3, BPIFB1, NCAN, SYPL2, NDUFA1, ZNF236, LYG2, ZNF226, AIF1L, UBAC2, SYT1, ST6GALNAC1, ATG4C, SREBF1, PLA2G4F, ADAMDEC1, SNN, PNPLA5, ADAMTS17, NDUFA8, NPIPB15, NIPSNAP2, GNAI1, CLEC12B, FBXO9, RNF166, OPRPN, EDF1, SLC31A2, MRPS9, KIR3DL3, ZFAND3, GLYATL2, KIFAP3, ZNF48, C14orf180, PTPRZ1, DDX43, MRPL23, CT45A3, CIMAP1C, CFC1, CHD5, LHX8, C14orf132, SPATC1, SDCBP2, OR2K2, FOXG1, TBC1D28, RALYL, SPATC1L, FAM86B1, ZNF543, TRAPPC13, SMIM19, SPATA31G1, AGTR1, PSMA1, SSX4B, NDUFA5, C1D, SYAP1, UQCRC2, OPTN, CAB39, HSPA6, PRKAR1A, DAAM2, BORCS5, CIPC, SSC5D, SV2C, HINT3
